Paper: PMC11588081
Gene lists read by software from the paper's tables and supplementary files (Rummagene). Names were converted to human gene symbols, whatever the organism studied; row order is not kept.

Column: pnas.2409501121.sd01.xlsx-Dataset_S1-Unnamed_20
Genes (684): AAK1, ABCA12, ABI2, ABLIM1, ACBD4, ACD, ADAR, ADGRV1, ADNP, ADRM1, AFAP1L2, AGFG1, AGFG2, AHCTF1, AHDC1, AHNAK, AHNAK2, AKAP11, AKAP8, ALMS1, AMBRA1, ANKHD1, ANKRD17, ANKRD40, APC, APMAP, APOL1, ARFGAP1, ARHGAP21, ARHGAP32, ARHGAP4, ARHGEF17, ARID1A, ARID1B, ARID2, ARID3A, ARID3B, ARNT, ARSK, ASAP2, ASPH, ASXL2, ATF1, ATF2, ATF7, ATF7IP, ATXN1, ATXN1L, ATXN2, ATXN2L, B4GALT1, BAG3, BAZ2B, BBX, BCL2L14, BCL6B, BCL9L, BCO2, BCOR, BCORL1, BICRA, BICRAL, BLM, BMF, BNC2, BPTF, BRD10, BRD8, BUB1, C11orf24, C6orf163, CACNA1A, CACUL1, CAPNS1, CAPRIN1, CAST, CASZ1, CAT, CBFA2T2, CBL, CBLL1, CBX8, CCAR1, CCDC6, CCDC88C, CDC27, CDK12, CDK13, CDK2AP1, CDK8, CDK9, CDKN2AIP, CDV3, CENPV, CEP170, CEP250, CEP295, CEP44, CEP78, CERS2, CHAMP1, CHD7, CHD8, CHERP, CIC, CKAP4, CKAP5, CLINT1, CLIP1, CLSPN, CNOT1, CNOT2, CNOT4, COL18A1, CORO1B, CREB1, CREBBP, CRTC2, CRTC3, CRYBG1, CSNK2A1, CSPP1, CTBP2, CTSA, CTSB, CTSD, CTSL, CTTN, CUL4B, CUX1, DAB2, DAXX, DAZAP2, DCAF1, DCP1A, DDX17, DDX42, DHX9, DIDO1, DIP2A, DLG5, DMAP1, DOCK4, DOCK7, DOT1L, DPH2, DROSHA, DYNC1LI1, DYRK1B, DYSF, E2F8, ECT2, EGR1, EIF2B3, EIF3F, EIF4B, EIF4ENIF1, EIF4G1, EIF4G2, EIF4G3, ELF1, ELF2, ELF4, EMD, EMSY, ENAH, EP300, EP400, EPB41L1, EPB41L2, EPC1, ERAP1, ERBIN, EWSR1, EYA3, FAM135A, FAM193A, FAM222B, FCHSD2, FILIP1L, FIP1L1, FKBP10, FNBP4, FNIP1, FOSL1, FOSL2, FOXC1, FOXK1, FOXK2, FOXP4, FRS2, FUBP1, FXR2, G3BP1, GABPA, GABPB2, GARIN4, GATA2, GATA4, GATAD2A, GATAD2B, GBF1, GEN1, GGA2, GGA3, GID4, GIGYF2, GIT2, GMEB1, GMEB2, GNS, GORASP2, GPATCH1, GPHN, GPKOW, GPX7, GRHL1, GSE1, GTF2A1, GTF2I, HCFC1, HCFC2, HECTD1, HEXB, HGS, HIPK1, HIVEP1, HIVEP2, HIVEP3, HMX3, HNF4A, HNRNPA1, HNRNPA1L3, HNRNPUL1, HOOK1, HOXB6, HOXC10, HOXC13, HOXC9, HROB, HSP90B1, HSPA13, HSPB1, HSPG2, HUWE1, HYOU1, ICE2, IGSF1, INTS12, INTS6, INTS7, IRF2BP2, IRF2BPL, ITGB1, ITGB4, ITSN2, JAK3, JMJD1C, JPT2, JUNB, KANK2, KANSL3, KBTBD4, KCMF1, KDM3B, KDM6A, KGD4, KHSRP, KIF14, KIF20A, KLHL41, KMT2A, KMT2C, KMT2D, KNL1, KRT18, KRT19, KRT8, LAMC1, LARP4B, LASP1, LATS1, LCOR, LDB1, LIMD1, LIN54, LMNA, LMO7, LPP, LRIF1, LRRC41, LSM14A, MACO1, MAFK, MAGED2, MAML1, MAML2, MAMLD1, MAP1B, MAP4, MAPK1IP1L, MASTL, MATR3, MAVS, MAZ, MBD6, MBNL1, MCM3AP, MDC1, MED1, MED15, MEF2C, MEF2D, MGA, MIA3, MICALL2, MIDEAS, MITF, MKI67, MLLT10, MLLT6, MLXIP, MNT, MRTFB, MTCL1, MTDH, MUC22, MYBL1, MYOM1, MYPN, N4BP1, NACA, NASP, NAT2, NAV1, NAV2, NCAN, NCEH1, NCOA1, NCOA2, NCOA3, NCOA5, NCOA6, NCOR1, NCOR2, NEDD1, NES, NFAT5, NFIA, NFIC, NFIX, NFKB1, NFRKB, NFXL1, NFYA, NFYC, NHSL1, NIPBL, NOL4L, NONO, NOPCHAP1, NOTCH2, NPC1, NPM1, NR2C1, NR3C1, NRBP1, NRG1, NT5E, NUFIP2, NUMA1, NUP153, NUP214, NUP35, NUP42, NUP50, NUP54, NUP58, NUP62, NUP93, NUP98, OGA, OGT, OSBP, OTUD4, P4HA2, PABPC1, PACS1, PAPOLA, PARP4, PAX2, PCF11, PCNP, PDK3, PDLIM1, PDLIM5, PDLIM7, PEAK1, PHACTR4, PHC1, PHC3, PHF12, PHF21A, PHF3, PICALM, PIK3R4, PLEKHA5, PLEKHG2, PLIN3, PLK4, PLOD2, PLRG1, POGLUT3, POGZ, POM121, POM121C, POU2F1, PPP1R12A, PPP1R12B, PPP6R2, PPT1, PRCC, PRCP, PRDM10, PRMT2IP, PROSER1, PROSER3, PRPF19, PRPF3, PRR12, PRRC1, PRRC2A, PRRC2B, PRRC2C, PSAP, PSPH, PTPN12, PTPN23, PUF60, PUM1, QKI, QRICH1, QSER1, R3HDM1, R3HDM2, RACGAP1, RAD23B, RAD54L2, RAI1, RANBP2, RAPGEF2, RAPGEF6, RAPH1, RBBP6, RBM12, RBM14, RBM26, RBM27, RBM33, RBM4, RBM47, RBM7, RBMS2, RBSN, RC3H1, RC3H2, REPS1, RERE, RFX1, RFX5, RFX7, RIF1, RIPK1, RPLP2, RPN1, RPRD2, RPS2, RREB1, RRP1B, RSBN1L, RTF1, RTL10, RTN4, RUNX1, SALL3, SAP130, SAP30BP, SARNP, SASS6, SATB2, SBNO1, SCAF4, SCAF8, SCML2, SCRIB, SCYL2, SDE2, SDK1, SDR42E1, SEC14L1, SEC16A, SEC23IP, SEC24A, SEC24B, SEC24C, SEC24D, SEC31A, SENP5, SEPTIN9, SETD1A, SETD1B, SF1, SF3A1, SFPQ, SH3D19, SH3GLB2, SH3RF1, SHANK2, SIN3A, SIPA1L1, SIPA1L3, SIX4, SKIL, SLC30A6, SLF2, SLIT3, SMAP2, SMARCC2, SMG7, SMG9, SMTN, SNRPA, SON, SORBS1, SOX13, SOX9, SP1, SP2, SP3, SP4, SPAG9, SPART, SPATA2, SPEN, SPTBN1, SRCAP, SRF, SRGAP1, SRGAP2, SRRM2, STAT3, STIM1, STT3A, SUGP1, SUN2, SUPT20H, SUPT6H, SVIL, SYN2, SYNE1, SYNJ1, SYNJ2, SYNPO, TAB1, TAB2, TAB3, TACC3, TAF10, TAF4, TAF4B, TAF6, TAF9, TAF9B, TANC1, TANC2, TASOR, TASOR2, TBC1D10B, TBC1D15, TBC1D21, TBL1X, TCF12, TCF20, TCF3, TCF7L2, TENT4A, TET2, TEX2, TFG, TJP1, TLE3, TLE5, TMEM102, TMEM263, TMPO, TNK2, TNRC18, TNRC6A, TNRC6B, TNRC6C, TNS2, TNS3, TOB1, TOM1L2, TOX4, TP53BP1, TPR, TPRN, TRAK1, TRANK1, TRIM24, TRIM33, TROAP, TRPS1, TSC22D1, TSC22D2, TSG101, TSPYL5, TTC23, TTC28, TTLL4, TULP4, UBAP2, UBAP2L, UBN1, UBN2, UBQLN2, UMODL1, USF3, USP26, USP54, UTRN, VCPIP1, VEZF1, VIM, VPS37A, VPS37C, WAC, WBP2, WDR11, WIPF2, WNK1, WNT2B, XRN1, YEATS2, YIF1B, YLPM1, YTHDF1, YTHDF2, YTHDF3, ZBTB21, ZBTB33, ZC3H12C, ZC3H13, ZC3H14, ZC3H7A, ZC3HAV1, ZCCHC14, ZFHX3, ZFR, ZFYVE16, ZHX1, ZHX3, ZMYM4, ZMYM6, ZMYND8, ZNF106, ZNF185, ZNF207, ZNF217, ZNF281, ZNF292, ZNF318, ZNF362, ZNF384, ZNF462, ZNF507, ZNF512B, ZNF532, ZNF592, ZNF609, ZNF638, ZNF644, ZYX

Column: pnas.2409501121.sd02.xlsx-Dataset_S2-Unnamed_5
Genes (622): AAK1, ABCC6, ABCC9, ABLIM1, ADAMTS12, ADAR, ADNP, AEBP2, AFAP1L2, AGFG1, AGFG2, AHCTF1, AHDC1, AHNAK, AHNAK2, AKAP11, AKAP8, ALMS1, AMBRA1, ANKHD1, ANKRD17, ANKRD40, APMAP, ARFGAP1, ARHGAP21, ARHGAP32, ARHGAP4, ARHGEF17, ARID1A, ARID1B, ARID2, ARID3A, ARID3B, ARNT, ASAP2, ASPH, ASXL2, ATF1, ATF2, ATF7, ATF7IP, ATXN1, ATXN1L, ATXN2, ATXN2L, B4GALT1, BAG3, BAZ2B, BBX, BCL9L, BCOR, BCORL1, BICRA, BICRAL, BMS1, BPTF, BRCA2, BRD8, BUB1, BUD31, CACUL1, CADPS, CAPRIN1, CARM1, CASZ1, CBFA2T2, CBL, CBLL1, CC2D1B, CCAR1, CCDC120, CCDC6, CCDC88C, CCP110, CDHR5, CDK12, CDK13, CDK8, CDKN2AIP, CDV3, CELF1, CEP170, CEP250, CEP44, CERS2, CHAMP1, CHD7, CHD8, CIC, CKAP4, CLASP2, CLINT1, CLIP1, CLSPN, CNOT1, CNOT2, CNOT4, COL18A1, CORO1B, CPLANE1, CREB1, CREBBP, CRTC1, CRTC2, CRTC3, CSNK2A1, CSPP1, CTSB, CTSD, CTSL, CTTN, CUL4B, CUX1, DAB2, DAZAP2, DBN1, DCP1A, DCST2, DDX17, DDX42, DIDO1, DLG5, DMD, DNAJC16, DNAJC2, DNM1L, DOCK4, DOT1L, DPH2, DYNC1LI1, DYSF, E2F4, E2F8, EBP, ECT2, EDC4, EGR1, EIF4B, EIF4G1, EIF4G2, EIF4G3, ELF1, ELF2, ELF4, ELP1, EMD, EMSY, ENAH, EP300, EP400, EPC1, EPC2, ERAP1, ERBIN, ERC1, EWSR1, EYA3, FAM135A, FAM193A, FAM222B, FAM227A, FCHSD2, FILIP1L, FIP1L1, FLRT1, FNBP4, FOSL1, FOSL2, FOXC1, FOXK1, FOXK2, G3BP1, GABPA, GABPB1, GATA2, GATA4, GATAD2A, GATAD2B, GBF1, GEN1, GGA3, GIGYF2, GIT2, GMEB1, GMEB2, GNS, GORASP2, GP1BA, GPATCH1, GPKOW, GRN, GSE1, HAUS4, HCFC1, HCFC2, HECTD1, HEPACAM, HEXB, HGS, HIPK1, HIPK2, HIVEP1, HIVEP2, HMX3, HNF4A, HNRNPF, HNRNPUL1, HOXB6, HOXC10, HOXC13, HOXC9, HPS5, HROB, HSP90B1, HSPA13, HSPB1, HUWE1, HYOU1, ICE2, IFI44L, IGFLR1, IGSF1, INCENP, INTS12, IRF2BP2, IRF2BPL, ITSN2, JMJD1C, KANK1, KANK2, KANSL3, KCMF1, KCNQ1, KDM3B, KDM6A, KGD4, KIAA1191, KIF14, KLK5, KMT2A, KMT2C, KMT2D, KNL1, KRT18, KRT8, LAMC1, LARP4B, LASP1, LATS1, LCN2, LCOR, LDB1, LIMD1, LIN54, LMNA, LMO7, LPP, LRIF1, LRRC41, MAFK, MAGED2, MAML1, MAMLD1, MAP4, MAP4K1, MAPK1IP1L, MASTL, MATR3, MAVS, MBNL1, MCM3AP, MDC1, MED1, MED15, MEF2D, METTL3, MGA, MICALL2, MIDEAS, MITF, MKI67, MLLT10, MLLT6, MLXIP, MRTFB, MTCL1, MTDH, MTOR, MYADM, MYH13, MYO15A, MYPN, NACA, NASP, NAT2, NAV1, NAV2, NCEH1, NCOA1, NCOA2, NCOA3, NCOA5, NCOA6, NCOR1, NCOR2, NEB, NEDD1, NES, NFIA, NFIC, NFRKB, NFXL1, NFYA, NFYC, NIBAN3, NIPBL, NOL4L, NOM1, NONO, NOPCHAP1, NOTCH2, NPC1, NPM1, NR3C1, NRBP1, NRF1, NRG1, NT5E, NUCLEOLIN, NUFIP2, NUMA1, NUP153, NUP214, NUP35, NUP42, NUP50, NUP54, NUP58, NUP62, NUP93, NUP98, OGA, OR52H1, OSBP, OTUD4, P4HA2, PABPC1, PAPOLA, PARP4, PAX2, PCF11, PCID2, PCNP, PDK3, PDLIM1, PDLIM5, PDLIM7, PEAK1, PHACTR4, PHC1, PHC3, PHF12, PHF21A, PHF3, PICALM, PIEZO1, PIGS, PLBD2, PLEKHA5, PLEKHG2, PLIN3, PLOD2, PLRG1, PLXNB3, POGLUT3, POGZ, POM121, POM121C, POU2F1, PPFIA4, PPP1R12A, PPP1R12B, PPP6R2, PPT1, PRAMEF14, PRCC, PRDM10, PRMT2IP, PROSER1, PROSER3, PRPF19, PRPF3, PRPSAP2, PRR12, PRRC1, PRRC2A, PRRC2B, PRRC2C, PSKH1, PTK7, PTPN12, PTPN23, PTPRC, PUF60, PUM1, PYROXD1, QKI, QRICH1, QSER1, R3HDM1, R3HDM2, RACGAP1, RAD54L2, RAE1, RAI1, RALGAPA2, RANBP2, RAPGEF2, RAPGEF6, RAPH1, RASSF9, RBBP6, RBFOX2, RBM12, RBM14, RBM26, RBM27, RBM33, RBM4, RBM7, RBMS2, RBSN, RC3H1, RC3H2, REPS1, RERE, RFX1, RFX5, RFX7, RIPK1, RPLP2, RPRD2, RPS2, RPTOR, RREB1, RRP1B, RSBN1L, RTF1, RTN4, SAP130, SAP30BP, SARNP, SASS6, SATB2, SBNO1, SCAF8, SCML2, SCYL2, SDK1, SEC16A, SEC23IP, SEC24A, SEC24B, SEC24C, SEC24D, SEC31A, SETD1A, SETD1B, SF1, SF3A1, SFPQ, SH3RF1, SHANK2, SIN3A, SIPA1L1, SIX4, SKIL, SLA2, SLC12A2, SLC30A6, SMAP1, SMAP2, SMARCC2, SMTN, SNRNP200, SNRPA, SON, SORL1, SOX9, SP1, SP2, SP3, SP4, SPAG9, SPART, SPATA2, SPEN, SPTBN1, SQSTM1, SRCAP, SRF, SRGAP1, SRGAP2, SRRM2, SS18, STAM2, STAT3, STIM1, STT3A, SUGP1, SUN2, SUPT20H, SUPT6H, SVIL, SYNJ1, SYNPO, TAB1, TAB2, TAB3, TAF10, TAF4, TAF4B, TAF6, TAF9, TAF9B, TANC1, TANC2, TASOR, TASOR2, TBC1D10B, TBC1D12, TBCC, TBL1X, TCF12, TCF20, TCF3, TEAD3, TENT4A, TEP1, TEX2, TFG, TJP1, TLE3, TLE5, TMEM263, TMEM63B, TNK2, TNRC18, TNRC6A, TNRC6C, TNS2, TNS3, TOB1, TOM1L2, TOX4, TP53BP1, TPR, TPRN, TRAK1, TRIM24, TRIM33, TROAP, TRPS1, TSC22D1, TSC22D2, TSG101, TSPYL5, TTC23L, TTC27, TTC28, UBAP2, UBAP2L, UBE2T, UBN1, UBN2, UBQLN2, USP54, UTRN, VCPIP1, VEZF1, VIM, VPS37A, WAC, WDR31, WIPF2, WNK1, YEATS2, YIF1B, YLPM1, YTHDC2, YTHDF1, YTHDF3, ZC3H12C, ZC3H13, ZC3H14, ZCCHC14, ZFHX3, ZFR, ZFYVE16, ZHX1, ZHX3, ZMYM4, ZMYM6, ZMYND8, ZNF106, ZNF185, ZNF207, ZNF217, ZNF281, ZNF318, ZNF362, ZNF384, ZNF462, ZNF501, ZNF507, ZNF512B, ZNF532, ZNF609, ZNF638, ZNF644, ZNF669, ZYX

Column: pnas.2409501121.sd04.xlsx-Dataset_S4-Unnamed_2
Genes (118): ADNP, AHCTF1, AHDC1, ARID2, ARID3A, ARID3B, ARNT, ATF1, ATF2, ATF7, BAZ2B, BBX, BNC2, BPTF, CASZ1, CHAMP1, CIC, CREB1, CUX1, E2F4, E2F8, EGR1, ELF1, ELF2, ELF4, FOSL1, FOSL2, FOXC1, FOXK1, FOXK2, GABPA, GATA2, GATA4, GATAD2A, GATAD2B, GMEB1, GMEB2, GRHL1, GTF2I, HIVEP1, HIVEP2, HIVEP3, HMX3, HNF4A, HOXB6, HOXC10, HOXC9, KCMF1, KMT2A, LCOR, LIN54, MAFK, MAZ, MEF2D, MGA, MITF, MLXIP, MYBL1, NCOA1, NCOA2, NCOA3, NFAT5, NFIA, NFIC, NFXL1, NFYA, NFYC, NR3C1, PAX2, PHF21A, POU2F1, PRDM10, PRR12, RBSN, RFX1, RFX5, RFX7, RREB1, SATB2, SIX4, SKIL, SON, SOX13, SOX9, SP1, SP2, SP3, SP4, SPEN, SRCAP, SRF, STAT3, TCF12, TCF20, TCF3, TET2, TRPS1, TSC22D1, VEZF1, ZBTB21, ZBTB33, ZFHX3, ZHX1, ZHX3, ZNF207, ZNF217, ZNF281, ZNF292, ZNF318, ZNF362, ZNF384, ZNF462, ZNF507, ZNF512B, ZNF532, ZNF592, ZNF609, ZNF644

Column: pnas.2409501121.sd05.xlsx-Dataset_S5-Unnamed_2
Genes (93): ABCC9, ABLIM1, ARID1A, ATXN2L, BCOR, BCORL1, BICRA, BMS1, CAPRIN1, CC2D1B, CCAR1, CDK12, CDK9, CHD8, CKAP4, CRTC1, CTTN, DAZAP2, DIP2A, E2F4, EWSR1, EYA3, FAM135A, FAM227A, FOXK1, GATAD2B, HCFC1, HECTD1, HGS, HIVEP2, HNRNPA1L3, HNRNPUL1, IRF2BPL, JMJD1C, KANK1, KIF14, KMT2A, KMT2C, LASP1, LPP, MAP1B, METTL3, MYBL1, MYPN, NCOA6, NCOR1, NCOR2, NEB, NFIA, NIBAN3, NOTCH2, NRBP1, NUFIP2, NUP153, NUP214, NUP35, PIEZO1, PLXNB3, PRRC2C, PSKH1, PTK7, PUM1, QSER1, RAD54L2, RANBP2, RBM14, RC3H2, RERE, RFX7, RIPK1, RPRD2, SCML2, SEC16A, SEC24C, SEC31A, SIX4, SOX9, SQSTM1, STAM2, TAB1, TANC2, TEAD3, TFG, TLE3, TNRC6A, TSG101, UBAP2, UBAP2L, WBP2, ZC3H14, ZFR, ZNF669, ZYX
